Paper: PMC9527094
Gene lists read by software from the paper's tables and supplementary files (Rummagene). Names were converted to human gene symbols, whatever the organism studied; row order is not kept.

Column: 12916_2022_2571_MOESM8_ESM.docx-0-Cytokine_Chemokine
Caption: using GraphPad prism software Inc version 9 (GraphPad Software, San Diego, CA, USA), Stata **1**  Additional file 8: Table S1. The median cytokine levels of healthy individuals (n = 124). Table S2. Heathy control samples used in the study
Genes (13): CCL2 IL6R IL13 IL6 CCL5 IL2 IL4 IL15 CXCL10 IL10 IL7 CXCL9 IL5
